Gene lists read by software from the paper's tables and supplementary files (Rummagene). Names were converted to human gene symbols, whatever the organism studied; row order is not kept.

Genes (47): ADM2 ALAS1 ALDH1L2 APAF1 APBB3 ARRDC3 ARRDC4 ASNS BAK1 BAX BBC3 CALR CARS1 CHAC1 COXFA4L2 CTH DDIT3 DDIT4 DELE1 DNASE2 EIF2AK1 EIF2AK2 EIF2AK3 EIF2AK4 GABARAPL1 GDF15 GRB10 HK3 HSPA5 IL23A INHBE JDP2 OMA1 PCK2 PHGDH PMAIP1 RAN RAP1GAP2 SDF2L1 SESN2 SLC7A11 STC2 TRIB3 TSC22D3 TXNIP UTP14C VEGFA
Column: 41419_2026_9037_MOESM1_ESM.docx-0-gene

Paper: PMC13558565
